Gene lists read by software from the paper's tables and supplementary files (Rummagene). Names were converted to human gene symbols, whatever the organism studied; row order is not kept.

Genes (617): A2ML1, ABHD2, ABTB3, ACTA2, ADAM12, ADAM23, ADAM33, ADAMDEC1, ADCY8, ADGRF4, ADORA3, AEN, AGK, AHNAK2, AIM2, AJUBA, AKT3, ALDH1A3, ALK, ALOX12, ALOX12B, ALOXE3, ALS2CL, ALX1, ANK3, ANKFN1, ANKRD18A, ANKRD35, ANO9, ANXA9, AP1S2, AP2B1, APBA2, APCDD1, AQP3, AQP5, ARHGEF28, ARHGEF37, ARMC9, ARNT2, ASAH1, ASPNAT, ATG16L2, ATP6V1C1, ATP6V1C2, AURKA, AXIN2, AZGP1, BAALC, BACE2, BAG1, BAMBI, BBOX1, BBS12, BBS9, BCL11A, BCL11B, BCL2A1, BICD1, BMP2, BMP7, BMP8B, BRAF, BST2, BTC, C19orf33, C1QB, C1QC, C1QTNF7, C1orf115, C1orf116, C3orf52, C5orf46, CA12, CABLES1, CALHM6, CAMSAP3, CAPN3, CASZ1, CBLC, CBX3, CCDC186, CCDC71L, CCL27, CCL4, CCL5, CCL8, CCNB1, CCR1, CCRL2, CD163, CD27, CD274, CD28, CDC42EP3, CDC50A, CDHR1, CDK2, CDS1, CDSN, CENPO, CHIT1, CHKA, CHMP4C, CHST11, CHSY3, CIART, CLCA4, CLCN5, CLDN1, CLDN11, CLDN8, CLIC3, CNTN1, COBL, COL21A1, COL23A1, COL4A5, COL7A1, COTL1, CP, CPEB3, CRACD, CRIP1, CRTAM, CSPG4, CTLA4, CTSB, CTSL, CTSS, CTSZ, CXADR, CXCL10, CXCL14, CXCL2, CXCL9, CYBA, CYBB, CYP2U1, CYP39A1, CYP3A5, CYP4B1, CYP4F12, DCT, DKK2, DLG2, DLX3, DMKN, DNAJC6, DOCK10, DOCK9, DSC1, DSC3, DSG1, DSP, DST, DTL, DTNA, DUSP4, DUSP6, EBF1, EDNRB, EFHC2, EFNA5, EGFR, EGLN3, ELL3, EMX2, ENPP5, EOMES, EPB41L3, EPDR1, EPHB6, EPN3, EPPK1, EPSTI1, ERBB4, ESRRG, ESYT3, ETV5, EVA1A, EVI2A, EVPL, EXPH5, F10, FAM161A, FARP2, FAT2, FAT4, FBLN1, FBXW7, FCGBP, FCGR2A, FCMR, FCRL3, FCRLA, FERMT1, FGFR2, FGFR3, FLG, FLG2, FMN1, FMO5, FNIP1, FOLR1, FOSL1, FOXN1, FOXQ1, FSTL5, FZD10, GALE, GAN, GAPDHS, GAS2L3, GATA3, GATM, GBP5, GCNT2, GDF15, GDPD2, GIPC2, GJB1, GJB3, GLMP, GMPR, GNG2, GNS, GPLD1, GPM6B, GPR143, GPR19, GPR65, GPRC5B, GPRIN2, GRAMD1C, GREB1, GRIN2A, GRTP1, GSTO1, GSTO2, GYG2, GZMB, HACD1, HERC5, HES6, HEXA, HEY1, HLF, HOOK1, HOOK2, HOPX, HOXD13, HPS5, HS3ST6, HSPA13, ICAM1, ICOS, ID4, IDO1, IFI35, IFIT3, IGFBP5, IGFL1, IGSF11, IGSF6, IGSF9, IL12RB1, IL12RB2, IL20RB, IL37, IL6, INAVA, INPP4B, INPP5F, IRF4, IRF6, IRX4, ISG15, ISG20, ISM1, JUP, KCNAB2, KCNN2, KCNT2, KDF1, KIAA1549L, KIF26B, KIFC2, KLC3, KLF4, KLF5, KLHL6, KLK11, KMO, KPLCE, KRT2, KRT23, KRT77, KRT78, KYNU, LAMB4, LAPTM5, LCE1B, LCE2B, LCP2, LDHB, LEF1, LGALS3BP, LGALSL, LIFR, LILRB2, LNX1, LRP4, LRP8, LRRN1, LTB4R, LY6G6C, LY96, LYPD1, LYPD6B, LZTS1, MAGI1, MAL2, MARCKSL1, MARVELD2, MBP, MC1R, MDFIC, MDM2, MEOX2, MFSD2A, MIA, MICB, MIMS1, MITF, MLANA, MLPH, MMP1, MMP11, MMP28, MOK, MPP7, MPZL3, MRC2, MS4A4A, MS4A7, MSR1, MST1R, MUC15, MX2, MXRA5, MYCL, MYO5A, MYO5B, MYOF, NAMPT, NAT14, NEBL, NEDD4L, NEK6, NFASC, NFIB, NGEF, NHLH2, NICOL1, NOS1, NOX4, NPY1R, NQO1, NR4A3, NRAS, NRCAM, NRIP3, NRP2, NRXN1, OAS2, OCLN, OGFRL1, OLFML1, OPN3, OSBPL6, OSR1, OSTM1, PAG1, PAIP2B, PAK3, PAMR1, PARVA, PARVB, PATJ, PAWR, PAX3, PDE10A, PDE3B, PDP1, PDZD2, PERP, PHACTR1, PHLDA1, PIK3C2G, PIK3CD, PIP4K2A, PITPNM3, PKIA, PKP1, PLA1A, PLA2G4F, PLA2R1, PLAAT1, PLAC9, PLAT, PLCB4, PLEKHG5, PLLP, PLP1, PLPP3, PLXDC2, PLXNC1, PMEL, PNMA8A, POF1B, POU2F3, POU3F3, PPARGC1A, PPL, PPP1R13L, PPP1R14C, PPP1R1B, PPP2R2C, PRAME, PRKAA2, PRKACB, PROM2, PRSS16, PRSS23, PSEN2, PTGER3, PTGIS, PTGS1, PTK6, PTPN3, PTPRF, PTPRG, PTPRM, PTTG1, PYHIN1, QPRT, RAB25, RAB27A, RAB27B, RAB32, RAB33A, RAB40C, RAB8B, RALGAPA2, RAP2B, RAPGEFL1, RASSF10, RASSF6, RASSF9, RERG, RGS1, RGS20, RHBDL2, RHOQ, RIMKLB, RNF144A, RNF157, ROPN1, ROPN1B, RORA, RORC, RRM2, RSAD2, RTP4, RUBCNL, RUNX1T1, RUNX3, S100B, SACK1B, SAMD12, SAMD9, SAMSN1, SAT1, SBSN, SCARA3, SCARA5, SCEL, SCG2, SCGB1D2, SCGB2A1, SCGB2A2, SDR16C5, SEC22C, SELL, SEMA3F, SEMA6A, SERPINA12, SERPINB5, SERPINB7, SERPINE1, SERPINE2, SERTAD4, SGCD, SGSM1, SH3RF2, SHANK2, SHC4, SLAMF7, SLC12A2, SLC19A1, SLC1A2, SLC20A1, SLC2A12, SLC2A3, SLC38A1, SLC39A6, SLC45A2, SLC46A2, SLC60A1, SLC6A15, SLFN12, SLIT2, SLITRK4, SMAD1, SMPDL3A, SNCA, SNX10, SNX25, SORT1, SOX10, SOX5, SPATA18, SPC25, SPCS3, SPP1, SPTLC3, SRGN, SRPX, SSH1, ST3GAL4, ST3GAL5, ST8SIA4, STARD3NL, STARD5, STEAP1B, STMN1, STX19, STXBP1, SUSD2, SVIL, SYT17, SYTL1, TACC2, TBC1D16, TBC1D7, TCEA3, TDO2, TEF, TENM1, TENT5B, TGM3, TGOLN2, THEMIS2, THRB, THSD4, TIGAR, TIMP2, TLR8, TMEM140, TMEM154, TMEM163, TMEM184A, TMEM229B, TNFRSF10B, TNFRSF21, TNFRSF25, TNFSF13B, TNNI2, TNNT2, TPCN2, TPM1, TRIB1, TRIB2, TRIM27, TRIM29, TRIM6, TRIM63, TRIM7, TRIQK, TRPM1, TRPV2, TSPAN8, TTC22, TTYH2, TUBA4A, TUFT1, TYMS, TYR, UBFD1, UBXN7, UPP1, VAV3, VLDLR, VMP1, WARS1, WFDC5, WIF1, WIPF1, WIPI1, WNT16, WNT2B, WNT4, XG, YKT6, ZNF280B, ZNF750
Column: 41598_2022_14319_MOESM3_ESM.csv--Unnamed_1
Caption: and Cytoscape to explore the interactions and central genes of DEGs. A total of 69**3**  Supplementary Information 3

Genes (670): A2ML1, AADACL2, ABCA9, ABHD2, ABI3BP, ABTB3, ACTA2, ADAM12, ADAM23, ADAM33, ADAMDEC1, ADCY8, ADGRF4, ADORA3, AEN, AGK, AHNAK2, AIM2, AJUBA, AKT3, ALDH1A3, ALK, ALOX12, ALOX12B, ALOXE3, ALS2CL, ALX1, ANK3, ANKFN1, ANKRD18A, ANKRD28, ANKRD35, ANO9, ANXA9, AP1S2, AP2B1, APBA2, APCDD1, AQP3, AQP5, ARHGEF28, ARHGEF37, ARMC9, ARNT2, ASAH1, ASPNAT, ATG16L2, ATP13A4, ATP6V1C1, ATP6V1C2, AURKA, AXIN2, AZGP1, BAALC, BACE2, BAG1, BAMBI, BBOX1, BBS12, BBS9, BCL11A, BCL11B, BCL2A1, BICD1, BMP2, BMP7, BMP8B, BRAF, BSPRY, BST2, BTC, BTG3, C10orf90, C19orf33, C1QB, C1QC, C1QTNF7, C1orf115, C1orf116, C3orf52, C5orf46, C6orf132, CA12, CABLES1, CALHM6, CAMSAP3, CAPN3, CASZ1, CBLC, CBX3, CCDC186, CCDC71L, CCL27, CCL4, CCL5, CCL8, CCNB1, CCR1, CCRL2, CD163, CD27, CD274, CD28, CDC42EP3, CDC50A, CDHR1, CDK2, CDS1, CDSN, CEACAM6, CENPO, CES4A, CHIT1, CHKA, CHMP4C, CHP2, CHST11, CHSY3, CIART, CLCA4, CLCN5, CLDN1, CLDN11, CLDN8, CLIC3, CNTN1, COBL, COL21A1, COL23A1, COL4A5, COL7A1, CORO2A, COTL1, CP, CPEB3, CRACD, CRIP1, CRTAM, CSPG4, CTLA4, CTSB, CTSL, CTSS, CTSZ, CXADR, CXCL10, CXCL14, CXCL2, CXCL9, CYBA, CYBB, CYP2U1, CYP39A1, CYP3A5, CYP4B1, CYP4F12, DCT, DENND2C, DKK2, DLG2, DLX3, DMKN, DNAJC6, DOCK10, DOCK9, DSC1, DSC3, DSG1, DSP, DST, DTL, DTNA, DUSP4, DUSP6, EBF1, ECHDC2, EDNRB, EFHC2, EFNA5, EFS, EGFR, EGLN3, ELL3, EMX2, EN2, ENPP5, EOMES, EPB41L3, EPDR1, EPHB6, EPN3, EPPK1, EPS8L1, EPSTI1, ERBB4, ESRRG, ESYT3, ETV5, EVA1A, EVI2A, EVPL, EXPH5, F10, FAM161A, FARP2, FAT2, FAT4, FBLN1, FBXW7, FCGBP, FCGR2A, FCMR, FCRL3, FCRLA, FERMT1, FGFR2, FGFR3, FKBP11, FLG, FLG2, FMN1, FMO5, FNIP1, FOLR1, FOSL1, FOXN1, FOXQ1, FSTL5, FZD10, GALE, GAN, GAPDHS, GAS2L3, GATA3, GATM, GBP5, GCNT2, GDF15, GDPD2, GIPC2, GJB1, GJB3, GLMP, GMPR, GNG2, GNS, GPLD1, GPM6B, GPR143, GPR19, GPR65, GPRC5B, GPRIN2, GRAMD1C, GREB1, GRIN2A, GRTP1, GSTO1, GSTO2, GYG2, GZMB, HACD1, HERC5, HES6, HEXA, HEY1, HLF, HOOK1, HOOK2, HOPX, HOXD13, HPS5, HS3ST6, HSPA13, HTRA4, ICAM1, ICOS, ID4, IDO1, IFFO2, IFI35, IFIT3, IGF2BP3, IGFBP5, IGFL1, IGSF11, IGSF6, IGSF9, IL12RB1, IL12RB2, IL20RB, IL37, IL6, INAVA, INPP4B, INPP5F, IRF4, IRF6, IRX4, ISG15, ISG20, ISM1, JUP, KCNAB2, KCNK7, KCNN2, KCNT2, KDF1, KIAA1549L, KIF26B, KIFC2, KLC3, KLF4, KLF5, KLF8, KLHL6, KLK11, KMO, KPLCE, KRT2, KRT23, KRT77, KRT78, KY, KYNU, LAMB4, LAPTM5, LCE1B, LCE2B, LCP2, LDHB, LEF1, LGALS3BP, LGALSL, LIFR, LILRB2, LNP1, LNX1, LRP4, LRP8, LRRN1, LTB4R, LY6G6C, LY96, LYPD1, LYPD6B, LZTS1, MACC1, MAGI1, MAL2, MAP3K9, MARCKSL1, MARVELD2, MBP, MC1R, MDFIC, MDM2, MEGF6, MEOX2, MFSD2A, MIA, MICB, MIMS1, MITF, MLANA, MLPH, MMP1, MMP11, MMP28, MOK, MPP7, MPZL3, MRC2, MS4A4A, MS4A7, MSR1, MST1R, MUC15, MX2, MXRA5, MYCL, MYEF2, MYO5A, MYO5B, MYOF, NAMPT, NAT14, NEBL, NEDD4L, NEK6, NETO2, NFASC, NFIB, NGEF, NHLH2, NICOL1, NMU, NOS1, NOX4, NPY1R, NQO1, NR4A3, NRAS, NRCAM, NRIP3, NRP2, NRXN1, NUDCD1, OAS2, OCLN, OGFRL1, OLFML1, OPN3, OSBPL6, OSR1, OSTM1, PAG1, PAIP2B, PAK3, PAMR1, PARVA, PARVB, PATJ, PAWR, PAX3, PDE10A, PDE3B, PDP1, PDZD2, PERP, PHACTR1, PHLDA1, PHYHD1, PIK3C2G, PIK3CD, PIP4K2A, PITPNM3, PKIA, PKNOX2, PKP1, PLA1A, PLA2G4F, PLA2R1, PLAAT1, PLAC9, PLAGL1, PLAT, PLCB4, PLEKHG5, PLLP, PLP1, PLPP3, PLXDC2, PLXNC1, PMEL, PNMA6A, PNMA8A, POF1B, POU2F3, POU3F3, PPARGC1A, PPL, PPM1H, PPM1L, PPP1R13L, PPP1R14C, PPP1R1B, PPP2R2C, PRAME, PRKAA2, PRKACB, PRKD3, PROM2, PRSS16, PRSS23, PSEN2, PTGER3, PTGIS, PTGS1, PTK6, PTPN3, PTPRF, PTPRG, PTPRM, PTTG1, PYHIN1, QPCT, QPRT, RAB25, RAB27A, RAB27B, RAB32, RAB33A, RAB40C, RAB8B, RALGAPA2, RAP2B, RAPGEFL1, RASSF10, RASSF6, RASSF9, RERG, RFLNB, RGS1, RGS20, RHBDL2, RHOQ, RIMKLB, RNF144A, RNF157, ROPN1, ROPN1B, RORA, RORC, RRM2, RSAD2, RTP4, RUBCNL, RUNDC3B, RUNX1T1, RUNX3, S100B, SACK1B, SAMD12, SAMD9, SAMSN1, SAT1, SBSN, SCARA3, SCARA5, SCEL, SCG2, SCGB1D2, SCGB2A1, SCGB2A2, SDR16C5, SEC22C, SELL, SEMA3F, SEMA6A, SERPINA12, SERPINB5, SERPINB7, SERPINE1, SERPINE2, SERTAD4, SGCD, SGSM1, SH3RF2, SHANK2, SHC4, SLAMF7, SLC12A2, SLC16A14, SLC16A6, SLC19A1, SLC1A2, SLC20A1, SLC2A12, SLC2A3, SLC38A1, SLC39A6, SLC45A2, SLC46A2, SLC60A1, SLC6A15, SLFN12, SLIT2, SLITRK4, SMAD1, SMPDL3A, SNCA, SNX10, SNX25, SORT1, SOX10, SOX5, SPATA18, SPC25, SPCS3, SPP1, SPTLC3, SRGN, SRPX, SSH1, ST3GAL4, ST3GAL5, ST8SIA4, STARD3NL, STARD5, STEAP1B, STK32A, STMN1, STX19, STXBP1, SUSD2, SVIL, SYT17, SYTL1, TACC2, TBC1D16, TBC1D7, TCEA3, TDO2, TEF, TENM1, TENT5B, TGM3, TGOLN2, THEMIS2, THRB, THSD4, TIGAR, TIMP2, TINCR, TLR8, TMEM140, TMEM154, TMEM163, TMEM184A, TMEM229B, TMEM33, TNFRSF10B, TNFRSF21, TNFRSF25, TNFSF13B, TNNI2, TNNT2, TPCN2, TPM1, TRIB1, TRIB2, TRIM27, TRIM29, TRIM6, TRIM63, TRIM7, TRIQK, TRPM1, TRPV2, TSPAN10, TSPAN8, TTC22, TTYH2, TUBA4A, TUFT1, TYMS, TYR, UBFD1, UBXN7, UPP1, VAV3, VEPH1, VLDLR, VMP1, WARS1, WFDC5, WIF1, WIPF1, WIPI1, WNT16, WNT2B, WNT4, XG, YKT6, ZDHHC11, ZNF273, ZNF280B, ZNF697, ZNF750
Column: 41598_2022_14319_MOESM1_ESM.xlsx-Common_DEG-Gene_symbol
Caption: GEO2R analysis identified 3004 DEGs in GSE**1**  Supplementary Information 1

Genes (482): A2ML1, ABHD2, ABTB3, ACTA2, ADAM12, ADAM23, ADAM33, ADAMDEC1, ADCY8, ADGRF4, ADORA3, AEN, AGK, AHNAK2, AIM2, AJUBA, AKT3, ALDH1A3, ALK, ALOX12, ALOX12B, ALOXE3, ALS2CL, ALX1, ANK3, ANKFN1, ANKRD18A, ANKRD35, ANO9, ANXA9, AP1S2, AP2B1, APBA2, APCDD1, AQP3, AQP5, ARHGEF28, ARHGEF37, ARMC9, ARNT2, ASAH1, ASPNAT, ATG16L2, ATP6V1C1, ATP6V1C2, AURKA, AXIN2, AZGP1, BAALC, BACE2, BAG1, BAMBI, BBOX1, BBS12, BCL11A, BCL11B, BCL2A1, BICD1, BMP2, BMP7, BMP8B, BRAF, BST2, BTC, C19orf33, C1QB, C1QC, C1QTNF7, C1orf115, C1orf116, C5orf46, CA12, CABLES1, CALHM6, CAMSAP3, CAPN3, CASZ1, CBLC, CCDC186, CCDC71L, CCL27, CCL4, CCL5, CCL8, CCNB1, CCR1, CCRL2, CD163, CD27, CD274, CD28, CDC42EP3, CDHR1, CDK2, CDS1, CDSN, CENPO, CHIT1, CHKA, CHMP4C, CHST11, CHSY3, CIART, CLCA4, CLCN5, CLDN1, CLDN11, CLDN8, CLIC3, CNTN1, COBL, COL21A1, COL23A1, COL4A5, COL7A1, COTL1, CP, CPEB3, CRACD, CRTAM, CSPG4, CTLA4, CTSB, CTSL, CTSS, CTSZ, CXADR, CXCL10, CXCL14, CXCL2, CXCL9, CYBA, CYBB, CYP2U1, CYP39A1, CYP3A5, CYP4B1, CYP4F12, DCT, DKK2, DLG2, DLX3, DMKN, DNAJC6, DOCK10, DOCK9, DSC1, DSC3, DSG1, DSP, DST, DTL, DTNA, DUSP4, DUSP6, EBF1, EDNRB, EFHC2, EFNA5, EGFR, EGLN3, ELL3, EMX2, ENPP5, EOMES, EPB41L3, EPDR1, EPHB6, EPN3, EPPK1, EPSTI1, ERBB4, ESRRG, ESYT3, ETV5, EVA1A, EVI2A, EVPL, EXPH5, F10, FARP2, FAT2, FAT4, FBLN1, FBXW7, FCGR2A, FCMR, FERMT1, FGFR2, FGFR3, FLG, FLG2, FMN1, FMO5, FNIP1, FOLR1, FOSL1, FOXN1, FOXQ1, FSTL5, FZD10, GALE, GAPDHS, GAS2L3, GATA3, GATM, GBP5, GCNT2, GDF15, GDPD2, GIPC2, GJB1, GJB3, GLMP, GMPR, GNG2, GNS, GPLD1, GPM6B, GPR143, GPR19, GPR65, GPRC5B, GPRIN2, GREB1, GRIN2A, GRTP1, GSTO1, GYG2, GZMB, HACD1, HERC5, HES6, HEXA, HEY1, HLF, HOOK1, HOOK2, HOPX, HPS5, HSPA13, ICAM1, ICOS, ID4, IDO1, IFI35, IFIT3, IGFBP5, IGFL1, IGSF11, IGSF6, IGSF9, IL12RB1, IL12RB2, IL20RB, IL37, IL6, INAVA, INPP4B, INPP5F, IRF4, IRF6, IRX4, ISG15, ISG20, ISM1, JUP, KCNN2, KDF1, KIF26B, KIFC2, KLC3, KLF4, KLHL6, KLK11, KMO, KPLCE, KRT2, KRT23, KRT77, KYNU, LAPTM5, LCE1B, LCE2B, LCP2, LDHB, LEF1, LGALS3BP, LGALSL, LIFR, LILRB2, LNX1, LRP8, LRRN1, LTB4R, LY96, LYPD1, MAGI1, MAL2, MARVELD2, MBP, MC1R, MDM2, MEOX2, MFSD2A, MIA, MIMS1, MITF, MLANA, MLPH, MMP1, MMP11, MMP28, MOK, MPP7, MPZL3, MRC2, MSR1, MST1R, MUC15, MX2, MXRA5, MYO5A, MYO5B, MYOF, NAMPT, NAT14, NEBL, NEDD4L, NFASC, NFIB, NGEF, NICOL1, NOS1, NOX4, NPY1R, NQO1, NR4A3, NRAS, NRCAM, NRIP3, NRP2, NRXN1, OAS2, OCLN, OGFRL1, OLFML1, OSTM1, PAK3, PAMR1, PARVA, PARVB, PATJ, PAWR, PAX3, PDE10A, PDE3B, PDZD2, PERP, PHACTR1, PIK3C2G, PIK3CD, PIP4K2A, PKIA, PKP1, PLA1A, PLA2G4F, PLAAT1, PLAT, PLCB4, PLEKHG5, PLLP, PLP1, PLPP3, PLXNC1, PMEL, POF1B, POU2F3, POU3F3, PPARGC1A, PPL, PPP1R1B, PPP2R2C, PRAME, PRKAA2, PRKACB, PSEN2, PTGER3, PTGIS, PTPN3, PTPRF, PTPRG, PTTG1, PYHIN1, QPRT, RAB25, RAB27A, RAB27B, RAB32, RAB33A, RAB40C, RAB8B, RALGAPA2, RAP2B, RASSF10, RASSF6, RGS1, RGS20, RHOQ, RNF144A, RNF157, RORA, RORC, RRM2, RSAD2, RTP4, RUBCNL, RUNX3, S100B, SACK1B, SAMD12, SAMD9, SAMSN1, SBSN, SCARA3, SCEL, SCGB1D2, SCGB2A1, SEC22C, SELL, SEMA3F, SEMA6A, SERPINB5, SERPINB7, SERPINE1, SERPINE2, SGCD, SGSM1, SH3RF2, SHANK2, SLAMF7, SLC12A2, SLC19A1, SLC1A2, SLC20A1, SLC2A3, SLC38A1, SLC45A2, SLC60A1, SNCA, SORT1, SOX10, SPC25, SPP1, SPTLC3, SRGN, SRPX, SSH1, STEAP1B, STMN1, STX19, STXBP1, SYT17, SYTL1, TBC1D16, TCEA3, TDO2, TIGAR, TLR8, TNFRSF10B, TNFRSF21, TNNI2, TNNT2, TPCN2, TRIB1, TRIM27, TRPM1, TYMS, VMP1, WIF1, WNT16, WNT2B
Column: 41598_2022_14319_MOESM2_ESM.csv--node1
Caption: and the comprehensive score > 0.4 was used as the cut-off standard (Supplementary file **2**)  Supplementary Information 2

Genes (477): ADAM23, ADGRF4, AKT3, ALOX12B, AP2B1, AQP5, ASPNAT, ATP6V1C2, AURKA, AXIN2, BAMBI, BBS9, BCL2A1, BMP2, BMP7, BRAF, BTC, C1QB, C1QC, C1QTNF7, C3orf52, CALHM6, CAPN3, CBX3, CCL4, CCL5, CCL8, CCNB1, CCR1, CCRL2, CD163, CD27, CD274, CD28, CDC50A, CDHR1, CDK2, CDSN, CHKA, CLDN11, CLDN8, CNTN1, COL23A1, COL4A5, COL7A1, CP, CPEB3, CRIP1, CSPG4, CTLA4, CTSB, CTSL, CTSS, CTSZ, CXCL10, CXCL14, CXCL2, CXCL9, CYBA, CYBB, CYP2U1, CYP39A1, CYP3A5, CYP4B1, CYP4F12, DKK2, DLG2, DLX3, DNAJC6, DOCK10, DSC1, DSC3, DSG1, DSP, DST, DTL, DTNA, DUSP6, EBF1, EDNRB, EFHC2, EGFR, EGLN3, EMX2, ENPP5, EOMES, EPB41L3, EPHB6, EPN3, EPPK1, EPSTI1, ERBB4, ESRRG, ETV5, EVPL, EXPH5, FAM161A, FAT2, FAT4, FBXW7, FCGBP, FCGR2A, FCRL3, FCRLA, FERMT1, FGFR2, FGFR3, FLG, FLG2, FMN1, FMO5, FNIP1, FOLR1, FOSL1, FOXN1, FOXQ1, FSTL5, FZD10, GAN, GATA3, GATM, GBP5, GCNT2, GDF15, GIPC2, GJB1, GJB3, GMPR, GNG2, GNS, GPLD1, GPR143, GPRC5B, GPRIN2, GRAMD1C, GREB1, GRIN2A, GSTO1, GSTO2, GYG2, GZMB, HERC5, HEXA, HEY1, HOOK1, HOOK2, HOPX, HOXD13, HPS5, HS3ST6, HSPA13, ICAM1, ICOS, ID4, IDO1, IFI35, IFIT3, IGFBP5, IGSF6, IL12RB1, IL12RB2, IL20RB, IL6, INPP4B, INPP5F, IRF4, IRF6, ISG15, ISG20, JUP, KCNAB2, KCNT2, KDF1, KIAA1549L, KIFC2, KLC3, KLF4, KLF5, KLK11, KMO, KRT2, KRT23, KRT77, KRT78, KYNU, LAMB4, LAPTM5, LCE1B, LCE2B, LCP2, LDHB, LEF1, LGALS3BP, LIFR, LILRB2, LNX1, LRP4, LRP8, LTB4R, LY6G6C, LY96, LYPD6B, LZTS1, MAL2, MARCKSL1, MARVELD2, MBP, MC1R, MDFIC, MDM2, MEOX2, MFSD2A, MICB, MITF, MLANA, MLPH, MMP1, MMP11, MOK, MPP7, MRC2, MS4A4A, MS4A7, MSR1, MST1R, MUC15, MX2, MXRA5, MYCL, MYO5A, MYO5B, MYOF, NAMPT, NEDD4L, NEK6, NFASC, NFIB, NGEF, NHLH2, NOS1, NOX4, NQO1, NR4A3, NRAS, NRCAM, NRP2, NRXN1, OAS2, OCLN, OLFML1, OPN3, OSBPL6, OSR1, OSTM1, PAG1, PAIP2B, PAK3, PAMR1, PARVA, PARVB, PATJ, PAWR, PAX3, PDE10A, PDE3B, PDP1, PDZD2, PERP, PHLDA1, PIK3C2G, PIK3CD, PIP4K2A, PITPNM3, PKP1, PLA1A, PLA2G4F, PLA2R1, PLAC9, PLAT, PLCB4, PLEKHG5, PLLP, PLP1, PLPP3, PLXDC2, PLXNC1, PMEL, PNMA8A, POF1B, POU2F3, POU3F3, PPARGC1A, PPL, PPP1R13L, PPP1R14C, PPP1R1B, PPP2R2C, PRAME, PRKAA2, PRKACB, PROM2, PRSS16, PRSS23, PSEN2, PTGER3, PTGIS, PTGS1, PTK6, PTPN3, PTPRF, PTPRG, PTPRM, PTTG1, PYHIN1, QPRT, RAB25, RAB27A, RAB27B, RAB32, RAB33A, RAB40C, RAB8B, RALGAPA2, RAP2B, RAPGEFL1, RASSF6, RASSF9, RERG, RGS1, RGS20, RHBDL2, RHOQ, RIMKLB, RNF157, ROPN1, ROPN1B, RORA, RORC, RRM2, RSAD2, RTP4, RUBCNL, RUNX1T1, RUNX3, S100B, SACK1B, SAMD12, SAMD9, SAMSN1, SAT1, SBSN, SCARA5, SCEL, SCG2, SCGB2A1, SCGB2A2, SDR16C5, SEC22C, SELL, SEMA3F, SEMA6A, SERPINA12, SERPINB5, SERPINB7, SERPINE1, SERPINE2, SERTAD4, SGCD, SGSM1, SH3RF2, SHANK2, SHC4, SLAMF7, SLC12A2, SLC19A1, SLC1A2, SLC20A1, SLC2A12, SLC2A3, SLC38A1, SLC39A6, SLC45A2, SLC46A2, SLC60A1, SLC6A15, SLFN12, SLIT2, SLITRK4, SMAD1, SMPDL3A, SNCA, SNX10, SNX25, SORT1, SOX10, SOX5, SPATA18, SPC25, SPCS3, SPP1, SPTLC3, SRGN, SRPX, SSH1, ST3GAL4, ST3GAL5, ST8SIA4, STARD3NL, STARD5, STMN1, STXBP1, SUSD2, SVIL, SYT17, SYTL1, TACC2, TBC1D16, TBC1D7, TDO2, TEF, TENM1, TENT5B, TGM3, TGOLN2, THEMIS2, THRB, THSD4, TIGAR, TIMP2, TLR8, TMEM140, TMEM154, TMEM163, TMEM184A, TMEM229B, TNFRSF10B, TNFRSF21, TNFRSF25, TNFSF13B, TNNT2, TPCN2, TPM1, TRIB1, TRIB2, TRIM27, TRIM29, TRIM6, TRIM63, TRIM7, TRIQK, TRPM1, TRPV2, TSPAN8, TTC22, TTYH2, TUBA4A, TUFT1, TYMS, TYR, UBFD1, UBXN7, UPP1, VAV3, VLDLR, VMP1, WARS1, WFDC5, WIF1, WIPF1, WIPI1, WNT16, WNT2B, WNT4, XG, YKT6, ZNF280B, ZNF750
Column: 41598_2022_14319_MOESM2_ESM.csv--node2
Caption: and the comprehensive score > 0.4 was used as the cut-off standard (Supplementary file **2**)  Supplementary Information 2

Genes (20): CD14, CD163, CD52, CD68, CD74, CD86, CSF1R, CXCR4, FCGR1A, FCGR2A, FCGR2B, FCGR3A, FCGR3B, HLA-DRA, HLA-DRB1, ITGAM, MARCO, MRC1, MSR1, PTPRC
Column: 41598_2022_14319_MOESM4_ESM.xlsx-Sheet1-Macrophages
Caption: Supplementary Information 4

Genes (8): CD2, CD3D, CD3E, CD3G, CD8A, GZMA, GZMB, IFNG
Column: 41598_2022_14319_MOESM4_ESM.xlsx-Sheet1-CD8_T_cells
Caption: Supplementary Information 4

Genes (5): CD2, CD3D, CD3E, CD3G, CD4
Column: 41598_2022_14319_MOESM4_ESM.xlsx-Sheet1-CD4_T_cells
Caption: Supplementary Information 4

Genes (7): AIF1, CD14, CD68, LYZ, MARCO, MS4A6A, TYROBP
Column: 41598_2022_14319_MOESM4_ESM.xlsx-Sheet1-Meyloid_cells
Caption: Supplementary Information 4

Genes (7): BATF3, CLEC9A, FLT3, ITGAX, THBD, XCR1, ZBTB46
Column: 41598_2022_14319_MOESM4_ESM.xlsx-Sheet1-cDC1
Caption: Supplementary Information 4

Genes (9): BST2, CD1C, CD207, FLT3, ITGAM, ITGAX, NOTCH2, SIRPA, ZBTB46
Column: 41598_2022_14319_MOESM4_ESM.xlsx-Sheet1-cDC2
Caption: Supplementary Information 4

Genes (6): BST2, CD33, ITGAX, LILRB4, NRP1, SIRPA
Column: 41598_2022_14319_MOESM4_ESM.xlsx-Sheet1-pDC
Caption: Supplementary Information 4

Genes (5): BATF3, CCR7, CD200, FLT3, ID2
Column: 41598_2022_14319_MOESM4_ESM.xlsx-Sheet1-migDCs
Caption: Supplementary Information 4

Genes (6): BST2, CD14, CD86, ID2, ITGAX, NOTCH2
Column: 41598_2022_14319_MOESM4_ESM.xlsx-Sheet1-NOTCH2cDC
Caption: Supplementary Information 4

Paper: PMC9203818
